Source: Rummagene, which extracts columns of genes from supplementary tables. Genes are given as human symbols even where the study used another organism, and not in the table's order.

Genes (5): AR CP DMPK NRG1 TRDN
Column: ajas-27-10-1436.nxml--Unnamed_0
Caption: DM resulted in a silage with higher nutrient concentration for these two forage types (**Table 6**)  Correlation coefficient of nutritive value in producers’ warm-season annual grass (WA), warm-season perennial grass (WP), annual ryegrass (AR), and small grain (SG) silage samplesWATDNCPDMADFNDFWPARSG

Paper: PMC4150176
